Source: Rummagene, which extracts columns of genes from supplementary tables. Genes are given as human symbols even where the study used another organism, and not in the table's order.

Genes (7): TNS1, SERTAD4, GPATCH2, OTOF, RNF182, TMT1B, CD177
Column: main.nxml--Regulation
Caption: as an input feature vector to further implement the machine learning-based COVID-19 prediction model (**Table 3**)  List of top five Up-Regulated and five Down-Regulated genes out of 67 DEGsModerate with log2FC ≥ 2ENSG00000275214METTL7BOTOFCD177ADAMTS2ENSG00000154165SERTAD4GPATCH2RNF182TNS1

Genes (9): GPATCH2, ADAMTS2, CD177, TMT1B, OTOF, SERTAD4, TNS1, GPR15, RNF182
Column: main.nxml--Ensembl_ID

Genes (1279): THRB, DCC, INSYN1, WSCD1, IRAK3, ROPN1L, EFCAB3, CHRNA4, SEPTIN14, SCNN1G, PEX6, OTOF, IL18RAP, NT5DC2, RETN, C3orf22, DDR2, KIRREL3, MPG, TRIM55, KCTD16, DIAPH1, BHLHA15, CYP4A22, KCND1, KCNJ15, STXBP5L, THY1, CD38, DGKI, RNGTT, TEAD4, ZNF197, GJA1, FOXD4L4, PPFIA2, SLC4A1, L3MBTL2, GRIA3, TUBB2A, SMYD1, SLC52A3, ZMYM4, INSYN2A, SORCS2, H2AC12, PLA2G2C, UBE2O, MIF, PARP9, SH2D5, SEL1L2, MNAT1, SLC9A4, CCDC194, TCEAL9, CGN, SLC28A1, MROH2A, H3C3, NHERF1, FGF8, TIGD3, CENPW, N4BP3, SPCS1, CERS3, OTOG, CHRM2, GALR1, PTPRH, MLXIPL, KRT79, PAX7, FXR2, TREM1, H2BC7, PNPLA1, GARIN2, COX6B1, PDZRN4, PLAU, GYG1, TTBK1, MALRD1, CHSY3, BNIP5, ABCA13, GPC6, LYRM4, NTNG2, GFRA1, HMGB2, GPT2, KCNS2, PRKCA, HHIP, WFDC12, FRMPD4, FAT1, MXRA5, PLD5, DNER, SMAD7, GPATCH2, MZB1, PLA2G4D, CDH18, RFX6, GBP7, GPR158, SLIT3, ZNF384, DLAT, RHCG, MRPL2, SNAP91, BMAL2, GSG1L, EIF1AY, ALOX15, LGI1, OSBP2, WNT5A, CCDC169, SAMD7, NT5C2, ZAP70, TIMM10, DCD, PCDH10, H2BC21, CENPM, STK32A, SMIM21, RNASEL, LMO3, LOC400499, CD70, OR2W3, RCOR2, TBX2, KCNK3, UGT2B28, CKMT1B, SDK2, RESP18, CMTM5, KLF17, PXT1, ETV7, SLC25A48, TWNK, TCF7, TPPP, LRRN3, RSPO1, SMARCD3, SNRNP70, RPLP0, C17orf75, UNC80, SERPINA9, EMP2, ST8SIA3, SMC4, HMCN2, SLC7A14, GPR27, ARSL, LRRC15, JMJD7, CNGA3, HTRA3, HERC5, CACNG8, CAMK2B, EPHA8, SPINK9, HEMGN, PCSK2, FSTL1, USP9Y, SLC9C2, SEMA6D, RSAD2, THSD4, ACSL4, SORBS3, POLQ, DEPDC1, SHISAL1, CCNA1, FABP1, TM9SF2, FAM209B, DGKB, ABCC11, TRPM3, HBG2, OR9Q1, STX5, MYBPC3, PRMT8, SLC28A3, PCDH15, MYT1, RNF122, LIMD1, OPHN1, PRR15, MECOM, ADAMTS15, C1QB, FTSJ3, ASPHD2, RAB2B, BCL11B, IL12B, TPST1, PHGDH, WFDC5, CDHR4, SCN5A, B3GALT5, ARHGAP28, CDH8, MS4A1, TRABD2B, KCNK9, SIGLEC5, PI4KB, SOX9, POTEC, PNLIPRP1, NRCAM, SERPINE3, GFI1, FREM2, PI15, HSD3B2, DLST, FBN3, SERINC2, RIOX1, MRPS5, APOL6, CCDC90B, AEBP1, DCDC2C, CLDN16, ENTPD2, CARD10, GPR141, SIRPD, GATA1, C6, PGR, HASPIN, ESRRG, LYPD5, ALS2CL, TSKU, SMIM8, ACSL5, OR52B6, MX1, TOP2A, PIP5K1B, SFRP1, C5orf47, SLCO1A2, NOS1, TACC2, SCN1A, IFIT2, NEFM, SEC16B, JUP, NT5E, PLOD3, ANKRD45, TDRD1, SPINK7, STRADB, CLC, STS, BNC2, GTF3C1, CKAP2L, TICRR, SLC36A2, ADAMTSL4, MEDAG, MT2A, GMNC, INPP5J, TNS1, SLC6A2, CLEC6A, AK4, FBXO39, AATF, FRG2C, GDA, PI3, CIDEB, ZNF80, TCF23, PTPN5, ABCA12, DOK4, NELL2, TNFRSF11B, TMEM17, EPS8, TMEM59L, CEP290, ANKRD34B, CACNA1E, CIMAP1B, RGS22, NCDN, ACOXL, TFRC, H2AC14, RORC, OOEP, H2BC13, MYRFL, EEF1A2, ZNF790, WRAP53, PJA2, PRDM9, HTR3B, RD3L, HDC, RIGI, OR52M1, GOLGA5, AGRN, PDLIM2, UNC13C, KCNE1, ANKRD2, C2CD4D, SLC45A3, CCL8, SLC12A8, PLEC, TFDP1, SLC5A12, PAX1, RIBC2, H2BC18, ADAMTS20, IL5RA, ESPL1, COL1A1, LGI3, KSR2, AFF3, IQGAP3, SWT1, PTH2R, SPEG, CEACAM8, THBS2, TMEM18, POLE4, ELOVL4, FETUB, CSRNP3, SLC17A7, MROH9, BSND, SLC29A1, GPR15, CADPS, CDH11, SLC2A3, SORBS2, TENT5C, NLRP11, ASPG, ABHD16B, CCL13, OR2A25, CHST1, KRT80, FOSL1, ANXA8, CIMIP7, OR2V2, CATSPERD, KCTD14, OR5AU1, RUFY4, SFN, TOP2B, MYH9, DNASE1L3, ROS1, TENM3, SLC16A10, USP26, CDH7, ATP13A5, OLFM1, H4C4, SURF6, IGSF21, CFAP97D2, SLC26A1, KAZN, SPATA46, CD44, HSPA9, NTSR1, IL36RN, GABRG2, PKMYT1, TMPRSS2, CDH12, SELE, CPNE4, ACTRT1, OR52K1, ABCG4, SUMO1, SHCBP1, TXNDC5, CADM2, IGFBP7, LINGO1, P2RY14, FAM135B, A1CF, H4C9, TTC9, PI16, SND1, PROK2, RERG, C22orf31, TCL1A, SLC25A39, SLIRP, PCP4L1, UNC5D, TMCO5A, FAM221B, ADGB, GHSR, IL17REL, PLEKHS1, SEMA3A, EPHB2, DENND2A, LNX1, CACNG3, STK4, TJP2, CASQ2, SIGLECL1, IYD, COL6A5, PSTPIP2, WNT2, BSG, BPGM, LMNA, RAP1GAP, PCLAF, GAL3ST3, OR52B4, CHRNA1, RAPGEFL1, CBS, FAM216B, IFITM3, PDCD1LG2, RETNLB, HOXC10, ADGRG4, VEGFC, MS4A4A, CTNNB1, EPHA10, ASPRV1, ANXA3, MS4A10, H3C12, CYP4F2, H4C8, COL23A1, ZNF207, GLP2R, AGBL4, CAPN7, GJB3, SPINK8, TRHDE, CHRNB1, CAV1, COL19A1, ZBBX, ANXA6, NKAIN4, CCR6, LOC102723996, DIO2, GNG12, GRM4, UBE2U, SPAG4, H2AC11, HERC6, CRISP3, TRIM49B, GPR45, TIPE3, MYO15B, TMEM158, SHISA4, DNASE2B, SIGLEC1, NR1D2, PIWIL3, H2BC8, PLEKHA1, AOC1, CABP4, ACTR10, LRRC17, C14orf132, ATP5F1D, KCNN3, BPIFA1, GALM, NRG1, ZDHHC19, RPS4Y2, RHOT1, UNC13A, PTPRQ, PTCHD4, DSC1, ANLN, SLC6A5, UBQLNL, ADGRG7, ELFN2, ZDHHC22, OLFM2, S100B, SPINK5, PPP3R1, SERTAD4, KLHL34, BUB1, LIPC, CFHR5, ERICH5, GPR26, PIF1, ROPN1, PTPN3, KLK10, VWA3B, OR52K2, SCN2B, SPAG6, TCP11, FBLIM1, ASL, PLSCR1, E2F8, F11R, ZC3H11D, MAB21L3, PTGDS, ANKS6, ENPP7, XKR3, HPD, COLEC10, PPP1R42, RCOR1, CLEC18A, COL9A3, PTPRU, CAMK4, SLC22A7, ATP12A, GPR137C, RRM2B, RAB3IL1, GBGT1, GAA, CTNNA2, APOBEC3H, EPHA6, FRMPD2, CRISPLD1, EPB41, NPW, RALB, VPREB3, BPNT2, LYPD2, OPN4, TMEM26, HECW2, GUCY2D, OTOGL, H2BC9, STAT1, ELF1, F11, CNGB1, LOC102723475, UNG, MEF2D, SMIM14, PRKAG3, FOXD4L1, CCT3, FCER2, TANK, SLC6A8, C1orf226, FBLN2, TRIM22, ANO5, ZCCHC2, CTRC, TLL1, PID1, FBXO16, NPNT, PNMA5, C10orf90, INSC, ENPP3, STAC3, ZNF37A, CD40LG, GRIK1, RAD54B, HK3, BAG5, ALOX15B, RBP4, IL19, ENPP6, HRH4, OR2M4, BTBD16, COPE, SVOPL, GSDME, SMIM10L2A, B2M, BICDL2, SLIT2, NIBAN1, AADACL3, OR8B8, MARCO, G0S2, GJA4, TIFAB, BNIP3L, ZDHHC11B, APOB, RORB, OLAH, ASS1, WFIKKN2, MC2R, AKR1C4, PSMC4, SIGLEC14, TLN1, AQP10, RASA4B, KLF14, RCAN3, CHRDL2, DDIT3, MEGF10, HS6ST3, SLCO2B1, AADAC, IFI35, PLA2G2F, TFAP2D, NCMAP, GNG10, CDCA2, CLDN18, TBC1D3D, FRMD1, S100A12, PRAMEF17, SPATC1, HESX1, SUN3, BDKRB1, NFRKB, RNF175, LIPI, CHAC1, TMIE, MYLK3, BPIFA2, BCAR1, OR52H1, EPHA3, ACOT4, TMEM200C, CD79A, YBX3, DYTN, GLYCTK, KAZALD1, RAB24, EXO1, LRRTM1, ORAI2, SOCS3, PAH, KRT8, BAP1, TMTC1, CXCL10, ABCC8, RASD2, NWD2, GBP3, H2BC3, H2AC16, COL21A1, SMTNL1, FGF13, SLC6A18, VRK1, TMIGD3, AKNAD1, PLD4, ITPRID1, KCNU1, ZNF785, BAIAP2L2, CHEK2, SAMD9L, CYP1A2, GUF1, CPT1B, CDH5, FBXO7, UGT2B11, PAMR1, QSOX1, CDCA3, RAB23, NMUR2, CCBE1, CACNA1A, DIPK1B, PTX3, MYL4, GCKR, FRRS1L, HSD17B2, FAM110B, SRGN, CAPN5, PIK3C2G, RBPMS, PLVAP, OGDHL, LPIN2, TAF12, STX3, TBKBP1, IGFBPL1, OTOP3, PCARE, HPCAL4, BMP7, KCNG4, PARP12, GALNT18, TXNL1, MYH14, PLPP3, SCGB3A1, NT5DC4, CNTN3, COXFA4, FLT3, SCUBE2, TULP1, TSPAN19, CHST13, MCTP2, SPNS3, RHOJ, WNT11, FGF23, RAB17, CTSS, SMPD3, SUN1, PCNA, RBM3, CYSLTR2, SOS1, CCDC158, CD177, SCGB2A2, POU2F3, G6PD, NPAS4, GIT1, HS3ST3A1, TACSTD2, SLC36A3, LMNTD1, PLK1, GRIN2A, ACOT13, ABHD2, SLC38A3, YOD1, EPS8L3, KL, TAMALIN, SCN1B, GAD1, TUBG1, ANO1, SEMA3B, XDH, TRIM44, TMT1B, ANXA8L1, COL1A2, TRIM6, PSAP, SOHLH2, TP53BP1, PCSK9, ZNF264, MCM10, AOC3, KIF20A, GABRQ, NR2E1, SLC37A3, SH3GL3, MSX1, NOX3, PYCR1, MTARC1, KIAA0319, PIR, KIAA0753, BEND7, H3C2, IL18R1, ETV5, COL4A5, ARMC12, MYH13, RNASE3, KIF18B, EFS, S1PR3, GGH, CAPN8, HMGB3, CAV2, SHF, EXOC3L1, GCK, LYPD6, KCNA1, JPH4, JCAD, CFAP299, SERPINA11, CD248, UBE2C, MMP19, RTL1, IRX4, BPIFB2, PLA2G4F, SLC22A3, CPLX1, KCNV1, CD5L, EPSTI1, SLC6A17, KCNMB2, SPSB4, GLDN, OTOR, FXYD1, MAP2K1, OR11G2, GPR157, PDZK1IP1, CFAP61, B4GALT7, RUMY2, SLC14A2, MAL, CST7, CFAP221, FAXC, FAM227A, MATCAP1, IDO1, NUP88, NME1-NME2, FLG, H2BC5, ATP1B4, HSPBP1, CD8B, MRPS14, EPHA7, BRD1, CEACAM20, EXOC3L2, SDF2L1, KRT6A, NCF2, OR51B5, LTF, GALNT14, EBF3, FBXL16, LRRC71, TMEM51, FUT3, ANKRD62, TFAP2A, HMMR, SMG1, CNR1, MAP2K6, SPINK2, DNAJB12, SPINK4, NTF3, CNGA4, MT1E, RETREG2, CCDC63, IGFN1, RASL10A, CCNK, LIPK, KCNT2, RFPL4A, DEPDC1B, TIGD4, SPDYC, AMIGO1, STMND1, DHRS2, FGF12, IL10, ACOX2, CDCA5, TMEM37, IFIT3, KCNS3, ELOVL3, ARK2N, CPE, SIK1, ADGRF1, ANKRD34C, HSD17B10, IGBP1, WFDC2, EMC9, SH3PXD2B, TAAR2, DNAAF11, PSG9, LRIT2, GBP6, KIAA1958, PRELP, CCND1, MAFA, HDAC6, LYNX1, CTTNBP2NL, PPP4R3B, IFT56, MINDY4B, OR2B2, DZIP1L, MMP8, NT5C3B, GADL1, SCN2A, SLC35B3, IRF4, SOWAHC, FAM9B, PCK2, MYCBPAP, HEY2, JADE2, XAF1, FAM124A, GABRA2, HABP2, ZSCAN5C, NWD1, LIF, GABRA4, CD247, CNOT4, RNF182, H3C13, LGSN, GUCY2C, OSM, SNRNP40, LHX6, NMT1, CA4, HMSD, NOG, CAST, CXCL12, NUPR1, CC2D2A, TRAF6, CSNK1A1L, TEX15, C3AR1, F13A1, PKHD1, RIPOR1, G6PC1, KCNMA1, ZNF703, CA6, GKN1, RGMA, FOXN2, GARIN3, SLC6A1, CENPA, ADARB2, S100P, SLC52A2, CACNG4, CTF1, CFAP74, KRT13, ZNF267, PAGE2B, B4GALNT1, ADAP1, SKOR2, NXNL2, BCAT1, H2BC14, PDE6H, EEIG1, CNGB3, CCDC40, STMN3, PALS1, SRSF10, PASD1, SYCE3, PSMA4, OR7D2, DHRS9, AGPAT5, BCL10, NCR3LG1, ALOX5AP, RTP4, PTPN12, FCRL4, C4BPA, PRAMEF20, TNFRSF17, FBXL12, GVQW3, FGD1, ANKRD30A, CEACAM6, SLCO2A1, CD5, PIMREG, OR8D1, DDX60, PNN, UROC1, AMHR2, ERH, H6PD, TEKT1, TRABD2A, TNFAIP6, FUT9, UBB, STK35, PANX2, IFIH1, GUCY2F, NNMT, ISX, HSPB7, FGF2, BCO1, PLP1, FNDC1, NANOG, EDNRB, MLNR, RGS5, MCEMP1, OR4M1, SLC6A7, OSR1, EIF4ENIF1, ITGB1, PSD2, ADAMTS18, DCLK1, GADD45G, GALNTL6, ACRV1, CAPN13, NCAPG, LHFPL6, RNASE2, HDAC2, PLCD4, TIMM17A, LYPD8, OR2M3, BTG1, GPRC5C, HIF3A, ACTN3, GIT2, FEM1C, PTK2B, IFI6, RHBDL3, ARHGEF15, PAQR9, OTC, ADCYAP1R1, ITIH5, RACK1, STXBP1, TRIM71, CD300LG, USP18, PPP1R36, SLC35F1, NEURL4, ILDR2, TSGA13, GABRR3, CACNG6, SEMA5B, MRGPRX2, PSG6, INHBB, TRIB1, ACCSL, UNC5A, DCTPP1, NEDD4, GOLGA8K, PSMD10, NEBL, RPS6KA5, POM121L2, BMPER, TMEM98, CDC6, LRTM1, MST1R, ST14, ERN2, ASAH1, RALGAPB, POU6F2, LRFN5, CLEC4D, IL1R2, TMEM138, CCDC181, ALAS2, DYNLT5, BPI, CHST8, COBL, SACK1F, CD28, PRSS33, CBX1, CLSTN2, PRADC1, ZBP1, BMX, AQP4, ZBTB11, ADGRL2, NEURL3, CD22, BCL2A1, CCRL2, RNF150, TMPRSS7, IFITM5, HMGCLL1, INS, NR1H4, AP3B2, TRPM5, SPHKAP, CD101, MPPED1, WRNIP1, BAG1, CXCL5, SNX31, DMRTA1, KCNE5, SLC6A9, MS4A2, CHEK1, CRYM, PPP2CA, AGR3, GCG, H2AC13, ADAM30, FAXDC2, RNF135, DVL2, TSPAN5, TENM2, SDC2, ARMH4, AIM2, FLG2, LIFR, SERPING1, IGFL2, ATXN1, BCL2L1, LIPM, ZNF275, LRAT, CLEC4G, TTLL6
Column: mmc7.xlsx-X_DESeq2-Ensembl_ID
Caption: Multimedia component 7

Genes (1279): TP53BP1, STK35, TTBK1, ABCC8, G6PC1, SWT1, HS3ST3A1, ASS1, PI4KB, SMARCD3, NTNG2, MYH9, ABCG4, RERG, MYO15B, IGFBPL1, ZDHHC11B, EPHA6, GOLGA8K, LHX6, SLCO2A1, INSYN1, RGS5, SPINK5, PKMYT1, CHRNA4, PRAMEF17, PSMA4, IL18R1, NT5E, RETREG2, INSC, SERPING1, TRPM5, ADAMTS20, IRAK3, FAT1, NLRP11, NEFM, ACRV1, PTPN12, SACK1F, GPR45, ZNF275, OR52B6, RUMY2, N4BP3, PIF1, CDKN1C, PADI4, MLNR, LIPM, PCNA, RPS6KA5, RNF175, OPHN1, RNASE3, TNS1, DIAPH1, TCL1A, SOX9, MRPS14, GCSAM, PIR, SLC6A9, TMEM200C, CLDN16, AOC3, OTC, ALOX5AP, CXCL5, RAD54B, AGPAT5, FRMPD4, TSPAN5, PI16, FSTL1, NOX3, SLC17A7, CNGA3, HPCAL4, RNGTT, SLC28A1, INS, PRR15, MT1E, ADAMTS15, AK4, SKOR2, AGR3, CCT3, UBQLNL, ATP13A5, CYSLTR2, PCSK9, SEMA5B, HLA-DOA, KRT13, S100P, COL21A1, KRT79, H6PD, PAX1, DCD, TIGD3, TWNK, RIGI, RAB17, C1QB, BPIFB2, PPP3R1, SFRP1, TIGD4, GBP7, XDH, CCDC194, RETN, ZMYM4, JCAD, CCDC33, CHAC1, CDH12, DNER, COX6B1, JMJD7, SLC14A2, FGF8, UNC5D, NEDD4, PIWIL3, SKA1, POM121L2, PANX2, GCK, UNG, MYRFL, SLC52A3, ROS1, SLC37A3, PLEKHA1, OR2M4, BAIAP2L2, SCG5, PDCD1LG2, ZBP1, GALNTL6, SLC6A17, TNFAIP6, MEGF10, SERTAD4, A1CF, RACK1, HEY2, CFAP221, H4C9, SUN1, POLE4, GPR141, ENTPD2, PDE6H, RASA4B, LINGO1, OSR1, CENPW, ARHGAP28, GABRA4, NTF3, FCAR, BCL2L1, GAL3ST3, TBC1D3L, XAF1, PSD2, TRIM49B, NR1D2, LIFR, WSCD1, LMNA, BPIFA2, F13A1, RNF135, CDH7, TANK, APOBEC3H, NWD1, MAP2K1, PPFIA2, BUB1, ANKRD62, G0S2, HERC6, NKAIN4, IL18RAP, CD22, H2BC8, VRK1, TBX2, TCEAL9, CDH18, BPIFA1, UGT2A3, PRELP, CTNNA2, ISX, EPHA3, S100A12, NPW, TENM3, CDCA3, EMP2, MEDAG, THSD4, BDKRB1, MX1, RRM2B, OSBP2, CGN, SPINK4, PPP2CA, PTPRK, CD38, GARIN3, SLC26A1, CHST13, CHST8, ZNF37A, PLVAP, CEACAM20, PDZRN4, ADGRG7, DEFA4, WNT5A, FRMPD2, LRRN3, CNTN3, SPDYC, HS6ST3, TRPM3, FAM110B, KCNMB2, HMSD, SLC5A12, FGF2, MALRD1, HMGB3, LIPI, HK3, UBE2C, SPINK2, PAX7, FAM124A, GPR15, COL23A1, ADAM30, KCNK3, DCTPP1, HMGCLL1, SORBS2, PALS1, DNAJB12, FOXD4L1, RASD2, TMEM18, WFIKKN2, NEURL4, RALGAPB, JADE2, SIGLEC14, OR2W3, IGFL2, PNMA5, ST8SIA3, MZB1, GALR1, ROPN1, SLIT2, ATP12A, CLEC4G, UNC5A, CDHR4, TENM2, STRADB, SLIT3, AMHR2, COL19A1, ADGB, TIPE3, TRIM22, SMYD1, MLXIPL, SLCO2B1, RGMA, IGFBP7, PSMD10, B4GALNT1, KIRREL3, CFHR5, HMMR, IL5RA, FTSJ3, PLAU, BMX, SLCO1A2, H2AC12, PARP9, ATXN1, ZBTB11, KIF20A, BEND7, SAMD9L, GYG1, DIO2, MT2A, ADAMTSL4, FOXD4L4, OR52H1, CCNK, SERPINA9, DERL3, EXO1, MYH14, ABHD2, LIPC, HESX1, ASPG, KAZALD1, TMEM17, PCDH10, MIF, SUMO1, DSC1, CD44, KIF18B, AKR1C4, CADPS, AADAC, NCAPG, CACNG4, ZNF197, TARM1, TRABD2A, PSG6, CAST, SCGB3A1, H3C13, STMND1, SEMA3B, ETV5, CST7, TRHDE, HMCN2, SMIM10L2A, PPP4R3B, SCN2A, CACNG8, ABCB11, TMEM98, IFI6, IL36RN, MAB21L3, MS4A4A, TUBG1, MYBPC3, SPINK7, PCSK2, IQGAP3, INHBB, BPGM, PLSCR1, RCAN3, PADI6, RALB, FETUB, PCK2, MMP8, MGAM2, RASL10A, CTF1, MARCO, FGF23, PROK2, GATA1, POU6F2, PIP5K1B, BAP1, GKN1, OTOR, SLC45A2, TFAP2A, GBP3, CFAP61, TPPP, GPR137C, SLC9A4, GGH, SLC6A18, TAAR2, TREM1, DYTN, NPNT, MAPK4, FRRS1L, MECOM, OR4M1, IYD, GABRG2, SOFU1, USP18, PLA2G2F, TUBB2A, G6PD, SIRPD, FBN3, FXR2, IL10, TMIGD3, ACTN3, OR2V2, UROC1, YOD1, HBG2, CD5L, C5orf47, WFDC2, EFS, GHSR, GDA, MYCBPAP, OR7D2, IFITM10, SOHLH2, SPATC1, GBGT1, ANXA6, CTNNB1, ACCSL, TRIM6, ZNF207, LYPD6, MRGPRX2, THRB, E2F8, GMNC, CPE, ABCC11, RNASE2, CADM2, TMEM51, RHCG, SMTNL1, STXBP1, IRF4, EEF1A2, ADCYAP1R1, TMEM158, TBKBP1, LIPK, ACOT4, DCDC2C, FGD1, SALL3, JPH4, FBXO7, TRABD2B, RORB, UGT2B11, BNC2, ALOX15, GSG1L, CBX1, MARCHF8, WFDC12, ADARB2, NCR3LG1, PRDM9, RBM3, THY1, FAM9B, ZAP70, PLD5, FAM216B, ZNF80, USP26, IL19, ASL, OR2B2, KRT8, DDR2, CRISP3, CATSPERD, LRRC37A3, EEIG1, TNFRSF17, OR5AU1, RHBDL3, SLC52A2, SH2D5, DOK4, SLC6A1, TM9SF2, HTRA3, LY6G5C, SHCBP1, CC2D2A, OR6V1, STMN3, ADGRL2, HERC5, OTOP3, PTPRQ, ZNF785, NMUR2, CDH5, CD8B, CHST1, C17orf75, CRISPLD1, HDC, PTK2B, AMIGO1, HSPA9, DDX60, UNC80, MAL, EPHB2, TMTC1, IFIH1, EPHA7, PTGDS, PRSS33, HDAC2, CENPA, B4GALT7, CD101, GALNT18, CCDC169, PLOD3, TMPRSS7, MS4A1, PI15, TXNDC5, CNR1, EBF3, PSAP, RNASEL, IFITM3, CLC, TEX15, KSR2, FAM209B, AFF3, SEMA6D, HSD17B10, LPIN2, OCA2, EPHA8, GLDN, GABRA2, EIF1AY, HHIP, MINDY4B, SLC6A7, ANKRD2, SERINC2, EPS8L3, COL4A5, TBC1D3D, ERN2, SCNN1G, TLN1, CDC6, SHISAL1, TACSTD2, RNF182, CPT1B, TMEM26, CDH8, IRX4, ACOXL, LY6G6C, STX3, TXNL1, C3orf22, MCM10, ZC3H11D, GRIN2A, TEKT1, SOS1, SLC36A2, APOL6, H2BC3, AEBP1, TOP2A, SDF2L1, BCAT1, RHOJ, KRT6A, OTOG, RHOT1, OR9Q1, CLEC18A, GAD1, CCR6, GUCY2F, ZDHHC22, HTR3B, ZNF790, OR52K2, PASD1, POLQ, TMCO5A, IGSF21, FXYD1, SLIRP, FBXL16, CCDC40, EPSTI1, FBXL12, TNFRSF11B, CACNA1E, TMEM37, IDO1, CMTM5, NCF2, AOC1, TICRR, ERH, LRAT, RNF122, CD300LG, ADAMTS2, CCNA1, H4C4, PLD4, LMO3, TEAD4, CABP4, F11, STAC3, CARD10, NEURL3, HASPIN, CD177, KCNJ15, PLEC, TCP11, IFT56, ORAI2, LRRC17, PCLAF, SOCS3, ZNF267, TRIM44, FEM1C, SPEG, LHFPL6, CDH4, TTLL6, OOEP, PI3, C10orf90, IL1R2, OPN4, DOC2B, CYP4F2, SMG1, CAPN7, CAV1, SCN2B, B2M, MEF2D, NRCAM, SDC2, CNOT4, AQP10, BTG1, CIMIP7, FRG2C, ANKS6, LTB4R, SLC35F1, PPP1R42, CA4, RIBC2, PLEKHS1, ADAMTS18, DNASE2B, ANKRD45, TJP2, CAPN13, GRM4, BCO1, SURF6, SHISA4, ETV7, COL1A2, CAV2, NANOG, CIDEB, CACNG3, SLC2A3, STXBP5L, OTOF, CCDC181, OR2M3, BNIP5, ACOT13, WRAP53, LRTM1, HOXC10, RBPMS, LYPD2, FBXO39, KLF17, FCRL4, APOB, GJB3, GNG12, MST1R, HECW2, SNX31, PLP1, COL9A3, OR51B5, ATP1B4, ACTRT1, DMRTA1, TNNT3, SUN3, OR11G2, SCGB2A2, SLC25A48, FCER2, THBS2, NR2E1, AATF, SOWAHC, EPS8, NT5DC4, CHRDL2, BMP7, CLEC4D, CXCL12, CACNG6, SERPINE3, SLC4A1, SLC6A2, H3C3, NT5C3B, ANXA8, ITPRID1, ANO5, VWA7, H2AC14, NT5C2, SIGLEC1, H2AC16, ARK2N, GPR26, HRH4, CD5, S1PR3, CSRNP3, GVQW3, STAT1, BSG, MATCAP1, SPSB4, STK4, GOLGA6L22, LTF, SMAD7, S100B, ILDR2, CAMK4, SH3GL3, LGSN, RORC, ARMH4, AADACL3, PSMC4, GSDME, KCND1, ZSCAN5C, KLHL34, ASPHD2, SEPTIN14, IFI27, ESPL1, KCNK9, RPS4Y2, PCARE, SLC6A8, C2CD4D, PTPRU, PKHD1, OR52K1, TFDP1, TAS2R42, GPR157, MUC5AC, CDH11, RUFY4, TRIM55, PTPRH, LIF, ACSL5, HSPBP1, ELOVL4, SEMA3A, RFPL4A, MNAT1, RNF150, LOC102723475, BAG5, RIPOR1, COXFA4, RSAD2, GNG10, KCTD16, SPINK9, TRIM71, SDK2, CCDC63, PTPN3, ADGRF1, SORCS2, CRYM, SMIM8, ATP5F1D, LYPD5, ITIH5, LRIT2, NIBAN1, QSOX1, SLC6A5, OLAH, C22orf31, LMNTD1, ZBBX, ARHGEF15, KLK10, TSPAN19, PTCHD4, ZNF264, CCL4L2, KLF14, CCL8, GFI1, PEX6, HSD17B2, IFITM5, SLC22A7, TLL1, CIMAP1B, NR1H4, MYH13, WNT2, APOBEC3A, BCL10, ABCA12, ASAH1, SLC36A3, TIMM17A, SNRNP70, GAA, GFRA1, SH3PXD2B, HSD3B2, TMT1B, PYCR1, KAZN, NRG1, UNC13C, RPLP0, LRRTM1, MRPL2, AP3B2, SLC28A3, ALAS2, SERPINA11, NUP88, UNC79, RCOR1, ZNF703, ASIC5, ERICH5, LRRC15, SFN, PCDH15, DGKB, ANKRD34B, CHRM2, GADL1, PRKCA, H2BC13, MCTP2, LGI1, ZDHHC19, PCP4L1, MROH9, H2BC14, PLA2G2C, FOSL1, PAH, DEPDC1B, OLFM1, AGBL4, DIPK1B, BRD1, CNGB1, GTF3C1, OSM, GIT1, GABRQ, KIR2DL4, RAB3IL1, BAG1, GJA1, ENPP7, ZNF384, CDCA2, SCN1B, OR52B4, CERS3, GCKR, ALS2CL, PRMT8, C6, CD70, GATA4, TOP2B, NOG, HSPB7, TDRD1, PRKAG3, ANXA3, IFI35, RAB24, TRAF6, SAG, PSG9, FOXN2, ANKRD30A, H2AC13, MYLK3, C1orf226, FREM2, MROH2A, CHSY3, SRSF10, SCN5A, CCL13, GOLGA5, NUPR1, IFIT3, OR8B8, CHRNB1, LYRM4, KRT80, MPG, MYL4, MS4A10, BMAL2, RESP18, NTSR1, RAPGEFL1, KL, HLA-DQA1, C4BPA, SLC29A1, PDZK1IP1, CFAP97D2, DCLK1, CHEK1, ACSL4, MTARC1, ANKRD34C, SMC4, PAMR1, SMIM14, RAB23, RD3L, ABHD16B, WRNIP1, GPATCH2, SCUBE2, GLYCTK, KCNQ2, LRRC71, CAPN8, SAMD7, KIR2DL3, PGR, NELL2, FLT3, ESRRG, GCG, BHLHA15, DGKI, PIK3C2G, PID1, IFIT2, VWA3B, DENND2A, MXRA5, STK32A, DDIT3, COPE, EXOC3L1, KCNA1, NCDN, TSGA13, INSYN2A, ADAP1, SLC9C2, OLFM2, DLAT, CAPN5, MS4A2, BCAR1, PTX3, FLG, H2BC9, DNASE1L3, UBE2U, NOS1, ADAMTS12, EXOC3L2, H2BC7, PLK1, CDCA5, LRFN5, TIFAB, GPT2, SPAG6, MAGI1, GALNT14, XKR3, SCN1A, IGFN1, ACOX2, NMT1, LNX1, HDAC6, MPPED1, MYT1, PRADC1, VPREB3, STX5, STS, ASPRV1, TIMM10, PTPN5, EMC9, GABRR3, FBXO16, AQP4, CTSS, CCDC158, WNT11, RTP4, GARIN2, SELE, GPR27, ADGRG4, MRPS5, NXNL2, DEPDC1, FCGBP, CCRL2, PRAMEF20, IL17REL, TFRC, IL12B, TMEM138, KCNMA1, TAF12, CHRNA1, FUT9, DLST, CYP4A22, L3MBTL2, NEBL, PLA2G4F, UNC13A, OGDHL, TFAP2D, NHERF1, IPO4, PXT1, PNPLA1, FNDC1, GRIA3, FUT3, JUP, MMP19, BMPER, DHRS9, GLP2R, KCTD14, BCL2L14, BCL11B, LIMD1, CENPM, CYP1A2, ZCCHC2, GALM, B3GALT5, SNAP91, CLSTN2, NPAS4, C3AR1, AKNAD1, CCBE1, PJA2, NT5DC2, POU2F3, OR2F1, DVL2, SLC16A10, ANLN, CLDN18, HIF3A, SORBS3, BTBD16, PNN, COBL, FRMD1, CAMK2B, FLG2, PAGE2B, HPD, SPAG4, CEACAM6, PLA2G4D, KIAA0753, KCNT2, CPNE4, SIGLECL1, ROPN1L, ARMC12, NFRKB, PAQR9, CKAP2L, RSPO1, SLC45A3, SVOPL, SMPD3, TULP1, TSKU, SND1, FBLN2, SLC38A3, SLC35B3, HABP2, C8orf74, GIT2, UGT2B28, MCEMP1, RAB2B, SRCIN1, ABCA13, H3C12, PDLIM2, KCNE1, ELFN2, CKMT1B, FAXC, KIAA1958, CD28, SEC16B, ELF1, OR8D1, TENT5C, H2BC21, FABP1, CPLX1, KCNU1, NCMAP, PARP12, UBE2O, BICDL2, CSNK1A1L, IGBP1, HEMGN, CD247, SHF, SLC25A39, RFX6, KCNS2, TRIB1, NWD2, CFAP299, SPCS1, PNLIPRP1, POTEC, RAP1GAP, ALOX15B, CA6, COL6A5, SRGN, ID3, TMIE, PLCD4, INPP5J, SMIM21, TMEM59L, CEP290, ANO1, TMPRSS2, BCL2A1, CNGB3, PIMREG, FGF12, LYPD8, DEFA3, OR2A25, SIK1, RGS22, CHEK2, CTTNBP2NL, RTL1, SLC12A8, GJA4, EDNRB, CASQ2, FGF13, IRF7, SPHKAP, ACTR10, CCDC90B, TACC2, SPACA7, SLC7A14, LYNX1, PRSS55, KIAA0319, KCNS3, MSX1, CD79A, GUF1, BPI, GADD45G, TPST1, CD40LG, KIFC1, P2RY14, GRIK1, H2AC11, C14orf132, CEACAM8, SNRNP40, NNMT, RETNLB, VEGFC, H2BC5, HMGB2, PTH2R, PHGDH, ITGB1, YBX3, FAXDC2, ARSL, CNGA4, H3C2, UBB, TTC9, DNAAF11, BSND, KCNN3, CFAP74, DHRS2, ST14, RBP4, SLC22A3, SPINK8, H4C8, KCNE5
Column: mmc7.xlsx-X_DESeq2-Symbol
Caption: Multimedia component 7

Genes (533): XAF1, HK3, H2BC14, PASD1, GAA, SMARCD3, PTX3, CHEK2, CBX1, SERTAD4, UNC80, GBP3, NEURL4, SPEG, SLC26A1, STMN3, PHGDH, RPS4Y2, CD8B, UBE2C, MX1, DIPK1B, PARP9, IRF4, AGPAT5, RGMA, ARK2N, E2F8, DLST, SLC45A3, CACNA1A, KCND1, FBXO39, TMT1B, ADARB2, HDAC6, H2BC8, CST7, BCL2L1, CD177, LHFPL6, CEACAM8, CHST13, FAM227A, NRCAM, C1QB, WRAP53, TOP2B, IFIT3, SLC6A9, LOC102723475, MTARC1, GSDME, CYSLTR2, RTP4, MYH14, FLT3, RNF182, DCC, FLG, ACTR10, BSG, ZCCHC2, TRIM6, TFAP2A, CA4, AQP4, CD101, PPP3R1, HRH4, H4C4, PLK1, STK4, NT5E, GPATCH2, TACSTD2, PLVAP, BMAL2, HPD, COX6B1, ENPP3, C17orf75, FXYD1, SCGB2A2, H3C12, TNFAIP6, INS, CLEC4D, HMMR, WSB1, H4C9, ITPRID1, CD248, CACNA1E, DGKB, NEDD4, CDC6, RAB2B, BAG5, SWT1, PTPN12, ASL, ABCC8, PJA2, ZDHHC22, RNASEL, PTPRQ, CCDC194, PI4KB, FBXL16, PLSCR1, RPLP0, BAG1, TENM2, STK35, PNPLA1, KIF18B, CNGB1, OSBP2, SRGN, FGD1, CACNG6, IFT56, CPLX1, NUPR1, RALB, HECW2, PRSS33, H2BC9, ANXA3, ANKRD34B, FAM135B, PKMYT1, ZAP70, PRKCA, BCL11B, ZDHHC19, KIRREL3, DOK4, FBLN2, IL5RA, HMGB2, SORBS3, IQGAP3, CDCA3, CDCA2, DCD, SERINC2, NEBL, OLAH, CNOT4, TRABD2A, GUF1, ASAH1, RNF175, STRADB, SAMD9L, RUFY4, SLC37A3, CTSS, SEMA3A, SLC16A10, SMIM14, PLD4, SOWAHC, COL19A1, ESPL1, NELL2, KCNT2, PKHD1, H4C8, PGR, PID1, IFIT2, STX3, RSAD2, GALNT14, GPR137C, CD79A, MZB1, ALOX15B, PYCR1, TRAF6, AGRN, STXBP1, NEFM, CCNA1, CHEK1, TRIM22, EXOC3L1, ALOX5AP, GYG1, TRIM71, MCEMP1, EPB41, ACSL4, HESX1, TM9SF2, TENT5C, LIPM, NCAPG, ANO5, BCAT1, RCAN3, H2AC14, TRPM5, SLC9A4, ELOVL3, CAMK4, SPINK4, ZBP1, CXCL10, TUBB2A, AOC3, DEPDC1B, TIMM10, GGH, KLF14, MARCO, PCNA, ZNF384, CNGA3, TIGD3, SMPD3, CHRNB1, BHLHA15, F11R, SMTNL1, IL18RAP, TRIM44, S1PR3, C22orf31, SLIT3, H3C3, SMC4, CLDN18, PDZK1IP1, COPE, OR2B2, H2BC13, EPSTI1, AK4, SPNS3, IL1R2, CD38, BAIAP2L2, KCNJ15, RETN, CD247, CPE, KCNE1, FTSJ3, YOD1, C5orf47, CENPW, TRIM25, BPI, BRD1, MYT1, SRSF10, FAM110B, CAPN5, CNGA4, ETV7, COL9A3, RD3L, PIF1, BCL2A1, ALS2CL, H2BC3, MS4A4A, DNAAF11, H2BC5, GALM, PDCD1LG2, UNC5A, ZMYM4, IFI6, BSND, KCNMA1, CEACAM6, APOL6, GPR27, HERC5, TOP2A, PSTPIP2, MAP2K6, SDC2, CCRL2, ROPN1L, ANXA6, FAM221B, HSD17B10, SCN5A, TIPE3, ADAMTSL4, DLAT, GRIK1, CADM2, CAV2, H2BC7, MCTP2, CAPN13, SERPINA11, FOXN2, SMIM8, PTPRU, IRAK3, SND1, FAM124A, DHRS9, SNRNP70, ACTRT1, MYL4, SIGLEC1, H2BC18, BNIP3L, RAB3IL1, CRISP3, GCK, UGT2B11, CCNK, FEM1C, SOCS3, CKAP2L, HDC, C1orf226, GBP6, ZBTB11, ITGB1, MMP8, EPHB2, EEIG1, SHISA4, DDX60, OSM, ETV5, LRRC17, CSNK1A1L, ACTN3, OR52K2, TPST1, MCM10, ST14, ATXN1, IFI35, YBX3, ABCA13, GIT1, GLDN, ALAS2, OTOF, C3AR1, EPHA3, EXO1, LRRN3, LIPI, PNN, TMEM158, JADE2, SLC4A1, SORCS2, BICDL2, PEX6, RACK1, VWA3B, H2AC12, SUN1, PPP4R3B, HBG2, AATF, PTGDS, SLC35B3, UNC5D, KAZN, H2AC13, S100P, SURF6, H2AC11, RNASE2, CCDC90B, PNLIPRP1, H2AC16, AMIGO1, GRIN2A, SLIRP, SACK1F, PI3, HERC6, CCDC40, COL1A2, B4GALNT1, GATA1, TICRR, RCOR1, H3C13, PALS1, MS4A2, SIGLEC14, TXNDC5, SLC6A8, S100A12, GPR15, EIF4ENIF1, P2RY14, BNC2, HPCAL4, OOEP, SDK2, EDNRB, H2BC21, GPT2, PROK2, ASPRV1, IFIH1, CAST, USP18, PLPP3, MAB21L3, OPHN1, PCK2, NUP88, SUN3, MLNR, MYO15B, OR2W3, ZNF207, PPP2CA, ZDHHC11B, CD5, HMCN2, EEF1A2, NT5C3B, ASPHD2, ALOX15, MROH9, OR52K1, PLEKHA1, NTSR1, TWNK, KRT13, CMTM5, TSPAN5, NCR3LG1, TNS1, CHST8, KIAA1958, S100B, SMAD7, RAPGEFL1, MAL, NHERF1, DEPDC1, LNX1, RIBC2, H3C2, ELF1, NOG, NFRKB, HHIP, LIPC, BPGM, VRK1, CACNG8, SLC6A2, TCF7, PSD2, KIAA0319, TACC2, LGSN, FBXO7, IL18R1, N4BP3, SPATC1, CXCL5, RIGI, UBB, MNAT1, POLQ, CD40LG, PCSK9, GVQW3, FCER2, ZNF264, BIRC5, FXR2, ZNF703, AIM2, TMEM59L, GPR141, CTF1, GSG1L, PLCD4, G0S2, SERPINA9, NRG1, NTNG2, SIGLEC5, C4BPA, CC2D2A, PLOD3, PAMR1, HMGB3, HEMGN, MT2A, TNFRSF17, SLC25A39, UBE2O, FGF13, IGBP1, BDKRB1, PI16, TAF12, TMTC1, MSX1, LOC400499, TTC9, BEND7, INSC, CDCA5, BPNT2, SERPING1, MST1R, CD22, PARP12, CLC, GTF3C1, MYBPC3, DZIP1L, ANKS6, AOC1, STAT1, SHCBP1
Column: mmc7.xlsx-Y_LimmaTrend-Ensembl_ID
Caption: Multimedia component 7

Genes (534): LGSN, IFI35, ASPHD2, PLD4, MTARC1, PTPRQ, CCDC194, EDNRB, PARP9, BAG5, HESX1, IL1R2, H2AC11, TSPAN5, CD22, GUF1, DOK4, PTPRU, H3C12, COL9A3, FBXO39, SLC35B3, UBE2O, HK3, OSM, SKA1, AOC1, PLK1, ANXA6, SACK1F, NEFM, PID1, ASPRV1, OOEP, CD247, TUBB2A, SRSF10, ADAMTS2, H2BC3, AOC3, PLSCR1, ST14, ADAMTSL4, MARCO, MCEMP1, ADARB2, HEMGN, FXYD1, CD38, DIPK1B, NRCAM, IQGAP3, CLEC4D, N4BP3, C1QB, GVQW3, PRKCA, CD40LG, RALB, H2BC9, HERC6, PJA2, HLA-DOA, GRIN2A, MLNR, OPHN1, MSX1, IFIT3, AMIGO1, CC2D2A, SND1, SUN3, PEX6, INS, ZDHHC19, TENM2, LIPI, SERPING1, IFIT2, SLIRP, BPGM, COPE, CDCA3, MT2A, OR52K1, PLEKHA1, SLC6A8, NUPR1, SPATC1, CA4, CENPW, GPR15, LTB4R, IL18RAP, VWA3B, FXR2, CAPN5, PNN, C22orf31, CLDN18, BNC2, KCNMA1, SLC6A9, SLC9A4, MGAM2, RACK1, ROPN1L, OTOF, ITGB1, TRIM25, CBX1, SLC37A3, KAZN, ATXN1, TICRR, TRAF6, RCAN3, BSG, KIAA0319, ALOX5AP, GRIK1, SMIM8, CNGB1, POLQ, CTF1, COL19A1, C3AR1, SNRNP70, HBG2, VRK1, YBX3, PCNA, S100A12, HDAC6, JADE2, SURF6, H2BC13, IFI6, OR2W3, ITPRID1, SLC45A3, ZBTB11, SPINK4, RPS4Y2, BHLHA15, PROK2, TOP2A, CAST, GPATCH2, PPP4R3B, KIRREL3, FCGBP, NUP88, SLC26A1, KCNJ15, TRPM5, MYBPC3, MARCHF8, GALNT14, CADM2, STK35, IFI27, SOWAHC, PI4KB, HHIP, SOCS3, ZDHHC11B, NEBL, TRABD2A, SEMA3A, FEM1C, DLAT, CLC, BIRC5, GAA, PLVAP, NCR3LG1, NT5E, TWNK, UNC5A, SAMD9L, BDKRB1, FBLN2, RSAD2, PARP12, IFITM10, GLDN, CD8B, STX3, CNOT4, TRIM6, BCL2A1, ZMYM4, PASD1, H2AC13, GPR141, ZDHHC22, MCTP2, BRD1, LY6G5C, SIGLEC14, DEPDC1, HMCN2, TM9SF2, TTC9, CKAP2L, MAL, RPLP0, C4BPA, NCAPG, HECW2, IFIH1, RIGI, COL1A2, PHGDH, HERC5, UNC80, ARK2N, FCAR, RIBC2, STXBP1, ID3, RNASE2, ESPL1, ABCA13, EPHB2, FOXN2, C1orf226, H4C4, TACC2, UNC5D, H2BC21, P2RY14, YOD1, TMTC1, LRRC17, TIGD3, GALM, ANXA3, BMAL2, SERINC2, OR52K2, UGT2B11, IRAK3, RNF182, FBXL16, GTF3C1, BICDL2, CCNK, USP18, ALOX15, PIF1, ELF1, MAGI1, DDX60, STMN3, EEF1A2, RETN, GPT2, MS4A2, FTSJ3, PPP2CA, PI16, MYL4, TBC1D3L, CHEK2, AQP4, PSD2, H2BC7, LRRN3, RAB2B, SLIT3, SHCBP1, MST1R, INSC, CPLX1, TFAP2A, HPCAL4, CRISP3, H2BC5, TENT5C, EEIG1, PYCR1, SERTAD4, PPP3R1, LRRC37A3, CEACAM8, DHRS9, NELL2, ACSL4, WRAP53, S100B, LIPC, H2BC14, FBXO7, ALOX15B, UBB, PKMYT1, CCNA1, SORCS2, HMGB2, OSBP2, PTPRK, GATA1, LHFPL6, RUFY4, GPR27, ZNF207, CAMK4, FAM124A, CYSLTR2, EXOC3L1, ZCCHC2, CCRL2, CAV2, LNX1, VWA7, DLST, CACNG6, AATF, STK4, STRADB, CACNA1E, TNS1, AK4, GGH, ACTRT1, CACNG8, CHEK1, EPSTI1, RTP4, H4C9, CHST13, IRF7, TNNT3, DGKB, GYG1, ALS2CL, BEND7, SIGLEC1, SMARCD3, H3C2, RGMA, IRF4, ETV7, DEPDC1B, SLC25A39, PRSS33, RAPGEFL1, MYH14, DEFA3, CPE, TIMM10, FLG, SRGN, H2AC12, AGPAT5, BSND, SMC4, APOL6, MMP8, GSG1L, CAPN13, SWT1, H2AC16, ACTR10, EPHA3, GBP3, PNPLA1, KIAA1958, CD101, KLF14, ASL, NRG1, ZNF264, HPD, SDK2, CSNK1A1L, LOC102723475, MROH9, ZAP70, ALAS2, KRT13, WSB1, E2F8, TMEM158, NEDD4, OR2B2, SERPINA11, PCK2, PDZK1IP1, EXO1, C5orf47, MS4A4A, MCM10, BCAT1, HSD17B10, APOBEC3A, CDCA5, MYO15B, HDC, IGBP1, MYT1, NFRKB, DNAAF11, H3C13, SCGB2A2, IFT56, C17orf75, SERPINA9, SMPD3, MZB1, SMIM14, HMGB3, BPI, GPR137C, DEFA4, PTPN12, H2BC8, PLCD4, H3C3, RNASEL, FCER2, ABCB11, CDCA2, GSDME, ANKRD34B, NEURL4, IL18R1, RNF175, SLC6A2, KCNE1, SCN5A, PLOD3, CCL4L2, TRIM71, CD177, G0S2, FGD1, PCSK9, S100P, TRIM22, BAG1, CST7, BCL11B, SMTNL1, CD5, TNFRSF17, CD79A, KIFC1, ZBP1, PALS1, KIF18B, PTGDS, CNGA4, HLA-DQA1, H4C8, FLT3, TNFAIP6, PKHD1, BCL2L1, OLAH, B4GALNT1, HRH4, CDC6, CMTM5, NHERF1, NTNG2, TACSTD2, PAMR1, UBE2C, PNLIPRP1, PDCD1LG2, ZNF384, SORBS3, SPEG, KCND1, SLC4A1, TMT1B, MNAT1, H2AC14, SHISA4, SUN1, CCDC40, CHRNB1, ETV5, CTSS, COX6B1, TXNDC5, IL5RA, PI3, GCK, TAF12, CNGA3, NT5C3B, SDC2, PADI4, RD3L, MX1, FAM110B, ANO5, CXCL5, S1PR3, DCD, CHST8, PTX3, MAB21L3, TMEM59L, TIPE3, STAT1, ACTN3, TPST1, CCDC90B, TOP2B, NOG, FGF13, ZNF703, NTSR1, PGR, ABCC8, CEACAM6, TRIM44, GIT1, RAB3IL1, ASAH1, BAIAP2L2, XAF1, KCNT2, ANKS6, RCOR1, LIPM, HMMR, SMAD7, SLC16A10
Column: mmc7.xlsx-Y_LimmaTrend-Symbol
Caption: Multimedia component 7

Paper: PMC9162937 (part 1 of 6)
